Paper: PMC11953357
Gene lists read by software from the paper's tables and supplementary files (Rummagene). Names were converted to human gene symbols, whatever the organism studied; row order is not kept.

Column: 41598_2025_94245_MOESM1_ESM.pdf-1-Function; 41598_2025_94245_MOESM1_ESM.pdf-6-Function; 41598_2025_94245_MOESM1_ESM.pdf-11-Function; 41598_2025_94245_MOESM1_ESM.pdf-16-Function
Genes (6): F8 F9 F3 F5 F7 ATP5PF
